Paper: PMC12639258
Gene lists read by software from the paper's tables and supplementary files (Rummagene). Names were converted to human gene symbols, whatever the organism studied; row order is not kept.

Column: mmc1.pdf-0-Results_in_reference_center; mmc1.pdf-0-Unnamed_3
Genes (24): ATM, BRIP1, CHEK2, ERCC2, ERCC3, ERCC5, FANCF, FLNC, GLA, HOXB13, LDLR, LRP1, MAP2K1, MEFV, MLH3, MSH2, MSH6, MUTYH, MYBPC3, NF1, PTCH1, RAD51, SEC23B, TECR
